Paper: PMC8037384
Source: Rummagene, which extracts columns of genes from supplementary tables. Genes are given as human symbols even where the study used another organism, and not in the table's order.

Column: ijms-22-03514.nxml--Gene
Caption: protein (FSP-1), alkaline phosphatase (ALP), aggrecan (AGG), and apoptosis indicator p53 are listed in **Table 1**  Primers used for determining fibroblastic differentiation using quantitative real-time PCRCOL IELADECTIMP1HAS3CD44FSP-1ALPAGGp53GAPDH
Genes (6): APELA CD44 GAPDH HAS3 PTEN TIMP1
